Paper: PMC5453034
Source: Rummagene, which extracts columns of genes from supplementary tables. Genes are given as human symbols even where the study used another organism, and not in the table's order.

Column: ol-13-06-4127.nxml--Gene
Caption: top 10 genes according to their connectivity in the miRNA-gene network are listed in **Table IV**  Top 10 genes according to their connectivity in the microRNA-gene networkINSIG1ARHGAP24CAMK2DGHRANK2TLR4TMX4CYTIPmiR-141miR-145
Genes (8): ANK2, ARHGAP24, CAMK2D, CYTIP, GHR, INSIG1, TLR4, TMX4
